Paper: PMC10945127
Gene lists read by software from the paper's tables and supplementary files (Rummagene). Names were converted to human gene symbols, whatever the organism studied; row order is not kept.

Column: mmc1.docx-0-Gene_name
Genes (26): CLDN7 CASP3 SNAI1 COL1A2 BID CLDN1 GAPDH ZEB2 ZEB1 PMAIP1 CDH1 SNAI2 ITGB1 CDH2 VIM KRT8 QSOX2 PARP1 COL1A1 CLDN4 ITGB4 BBC3 ITGB3 BAX TP53 CASP7
